Gene lists read by software from the paper's tables and supplementary files (Rummagene). Names were converted to human gene symbols, whatever the organism studied; row order is not kept.

Genes (17): CREB1, DRD1, DRD2, GBP1, MYBPC3, MYL2, PHACTR4, PPP1R12A, PPP1R12B, PPP1R14A, PPP1R14C, PPP1R15A, PPP1R1B, PPP1R3A, PPP1R7, PPP1R8, SPZ1
Column: main.nxml--Abbreviation
Caption: CPI-17CREB1CRePDARPP32DRD1DRD2E2f1eIF2αGADD34GBP-1GLGMHSP20I1I2KEPIMYPT1MYPT2MYL2MYBPC3NIPP1PHACTR4PNLPP1RbSDS22SPZ1

Paper: PMC7114192
